Paper: PMC7894023
Source: Rummagene, which extracts columns of genes from supplementary tables. Genes are given as human symbols even where the study used another organism, and not in the table's order.

Column: CAS-112-604-s003.doc-0-Antibodies
Caption: The shRNA knockdown plasmids (GV248‐sh**S**)  Table S3  Click here for additional data file
Genes (7): CDK4, GAPDH, GFAP, KLF4, PCNA, PROM1, TWIST1
